Source: Rummagene, which extracts columns of genes from supplementary tables. Genes are given as human symbols even where the study used another organism, and not in the table's order.

Genes (11): RHCE MMEL1 EMG1 MANEA SUCO MED24 MED27 ID1 MED1 CHIT1 LZTR1
Column: pone.0282013.s002.xlsx-Treatment-Naive_analysis-UNIT
Caption: Overall data file.(XLSX)  Click here for additional data file

Paper: PMC9937470
